Gene lists read by software from the paper's tables and supplementary files (Rummagene). Names were converted to human gene symbols, whatever the organism studied; row order is not kept.

Genes (6): CD163, CD68, CDH1, MPO, NGFR, PECAM1
Column: gkag1279_supplemental_file.pdf-0-CD34

Paper: PMC13816599
